Source: Rummagene, which extracts columns of genes from supplementary tables. Genes are given as human symbols even where the study used another organism, and not in the table's order.

Genes (11): ARHGAP27, CRHR1, GOSR2, KANSL1, MAPT, NSF, PLEKHM1, RPRML, STH, WNT3, WNT9B
Column: 41467_2018_5325_MOESM6_ESM.xlsx-Feuil1-geneName_UCSC_RefSeq
Caption: Analysis of the region 17q21.**3**  Supplementary Data 3

Genes (351): ABCA4, ABTB2, ACOX3, ACTA1, ACTRT2, ADAM32, ADAMTS13, ADCY4, ADD1, ADGRA2, ADGRD1, AGRN, AHRR, AIP, AJAP1, AKTIP, AMOTL1, ANGPT4, ANO1, ANXA9, APC, APOC3, ARID3C, ARMC3, ARVCF, ASIC4, B3GNT2, BAHCC1, BAHD1, BCHE, BLCAP, BLK, BRD4, BTBD2, C1QL1, C3orf62, C6orf47, CAB39L, CACNA1E, CACNA1H, CACNA1I, CACNA2D2, CACTIN, CALHM2, CAMKV, CAMTA1, CAPZB, CASP6, CATSPER4, CBFA2T3, CCDC88C, CD8A, CDH16, CDX2, CELF4, CENPE, CERK, CES3, CFAP46, CHLSN, CHORDC1, CHP2, CHRNB4, CHST11, CIMIP2C, CLDN9, CLIC1, CLIC3, CLIC5, CLMB, COL16A1, COLEC11, COMMD7, COXFA4L2, CPEB3, CPLX1, CPNE6, CPXM2, CRYBA2, CSNK1D, CUX2, CYP26A1, CYP7B1, CYP8B1, DAPK2, DCXR, DDB1, DES, DHRS7, DIP2C, DLGAP3, DLX1, DLX2, DMTN, DNAH1, DNM3, DNMT3A, DOC2A, DSE, ECT2L, EEPD1, ELFN1, ELOVL7, ENPP4, ERRFI1, ESRRA, FAM124B, FAM174B, FAM50B, FAM53B, FBP1, FBXL18, FBXO6, FEV, FHIT, FOXK1, FOXL2, FOXP1, FPR2, FSCN2, FUS, GABRA5, GABRB3, GABRD, GALNT6, GARRE1, GDF10, GDNF, GFRA2, GMDS, GNAS, GNG4, GP1BB, GPR37L1, GRAMD1B, GRAMD2A, GRB10, GRID2IP, HCN4, HDAC4, HDLBP, HOXA10, HOXA6, HOXC4, HOXC9, HSP90AA1, IFI27, IFT140, IL10RB, IL11RA, ITGA2B, ITGA6, JAK3, KAZN, KCNG1, KCTD12, KDM6B, KIF17, KIF5C, KLHDC7A, KLK9, KREMEN1, KRT7, LAMTOR2, LCN6, LCP2, LEF1, LHX8, LHX9, LIME1, LMAN2, LPIN3, LRRC10B, LTBP4, LTK, LY6D, LYL1, MAD2L2, MALL, MAPK7, MAST1, MEIS3, MEN1, METAP1D, METTL13, MGAT5B, MMP17, MMP9, MOGAT2, MORN3, MOV10, MRGPRF, MST1R, MUC1, MYH7, MYO18A, MYT1L, NAA60, NCKAP5L, NCMAP, NEK2, NELL2, NFATC4, NGEF, NHSL3, NIBAN2, NLGN1, NPHP4, NPPC, NR2E3, NRM, NXN, NXNL2, OR4D11, OSBPL6, OTOP3, OXT, PARP11, PAX7, PCDHA6, PCDHGA4, PCID2, PCSK6, PDE1A, PDE1B, PDE4A, PDE4D, PDE6B, PDGFD, PDGFRL, PDZD2, PFKL, PFKP, PLAT, PLBD1, PLCH1, PLEKHA7, PLEKHB1, POGLUT3, PPARD, PPL, PRDM11, PRDM14, PRDM2, PRKAR1B, PRR15L, PSD, PSMD9, PSTPIP1, PTPRN2, PUM3, QTGAL, RAI1, RAP1GAP, RARA, RASAL1, RBFOX3, RBM38, RFX2, RGS3, RIPK3, ROR2, RPN2, RPRM, RTN4RL1, RTP5, RUNX1, RXRA, SACK1A, SAG, SATB2, SCN9A, SEMA3B, SEMA3F, SEMA7A, SFMBT2, SFRP2, SHANK2, SIM1, SIM2, SLC12A8, SLC15A3, SLC16A8, SLC5A5, SLCO5A1, SLIT1, SMARCD3, SNPH, SNTG2, SOX7, SPARC, SPEG, SPMAP1, SPTBN2, ST8SIA2, STAB1, STEAP4, SYBU, SYNRG, SYT6, TBC1D24, TBL3, TBX2, TBX4, TCAP, TCF15, TCF21, TFEB, TGFB1I1, TIMP2, TLX1, TMEM229A, TMEM88, TNFRSF8, TNR, TNS3, TNXB, TP73, TRAF6, TRAK1, TRIM71, TRMT61A, TRRAP, TSPAN14, TSPOAP1, TTLL10, TTLL11, TTYH3, UBIAD1, UBXN10, UFSP1, UHRF1, USP18, UVSSA, VASN, VAX2, VDR, VPS37B, VSIG8, VWA5B1, WNT1, WNT10A, WNT8B, WT1, XPNPEP1, ZBTB40, ZC3H12D, ZC3H3, ZDHHC1, ZFYVE28, ZNF831
Column: 41467_2018_5325_MOESM5_ESM.xlsx-Differentially_methylated_CpGs-associated_gene_UCSC_REFGENE_NAME
Caption: After these corrections, significant methylation differences were detected at 717 sites (6**2**)  Supplementary Data 2

Paper: PMC6062504
